Paper: PMC13663321
Gene lists read by software from the paper's tables and supplementary files (Rummagene). Names were converted to human gene symbols, whatever the organism studied; row order is not kept.

Column: v1.xml-Table_2-Antenna_Segments
Genes (7): F7 F3 F8 F2 ATP5PF F5 F9
